Paper: PMC9845416
Gene lists read by software from the paper's tables and supplementary files (Rummagene). Names were converted to human gene symbols, whatever the organism studied; row order is not kept.

Column: Table1.xlsx-Table_S2-Unnamed_1
Caption: Click here for additional data file
Genes (126): ADGRG1 ADRB2 AHNAK ANKRD28 AOAH APOBEC3G AQP3 BTG2 CAPG CCL3 CCL4 CCL4L1 CCL5 CCR7 CCR8 CD160 CD244 CD300A CD69 CD74 CD8A CD8B CEP78 COLQ CRTAM CST7 CTSW CX3CR1 CXCL13 CXCR6 DGKA DPP4 DUSP2 DUSP4 EGR2 FASLG FCGR3A FCRL6 FGFBP2 FGR FOSB GNLY GPR15 GPR183 GPR65 GZMA GZMB GZMH GZMK HAVCR2 HLA-DPA1 HLA-DRA HLA-DRB1 HMGB2 HOPX ICOS ID2 IFNG IL18RAP IL23R IL2RA IL7R ITGA1 ITGAE ITGAM ITM2C IVNS1ABP JAML JUN KLRB1 KLRC1 KLRC3 KLRC4-KLRK1 KLRD1 KLRF1 KLRG1 KLRK1 LEF1 LTB MAP3K8 MCM7 MKI67 NDFIP2 NFKBIZ NKG7 NR4A1 NR4A2 NR4A3 NUSAP1 PATL2 PCNA PFKFB3 PHACTR2 PHLDA1 PIM2 PLEK PRF1 PRSS23 PTGDR PTGER4 RBPJ RGS1 RRM2 S1PR5 SAMSN1 SELL SLAMF7 SLC4A10 SPRY1 STMN1 STOM TARP TBC1D4 TGFBR3 TIPARP TNFAIP3 TNFRSF4 TTC38 TUBA1B TUBB TXNIP TYMS VCAM1 ZEB2 ZFP36 ZWINT

Column: Table1.xlsx-Table_S3-Supplementary_Table_S3_DEGs_between_Trm_cluster_A_and_B
Caption: Click here for additional data file
Genes (790): A1CF ACKR1 ACP5 ADAM12 ADAMDEC1 ADAMTS1 ADAMTS2 ADAP2 ADH1B ADM AEBP1 AIF1 AIFM3 AIM2 AKAP12 AKR1B1 ALOX5 ALOX5AP ANGPTL2 ANO9 ANTXR1 ANXA1 AOC3 APBB1IP APCDD1 APOBEC3G APOC1 APOE APOL1 APOL3 APOL4 APOL6 AQP9 ARHGAP25 ARHGAP30 ARHGAP9 ARHGDIB ARHGEF6 ARL4C ARMCX1 ASCL2 ASPN ATF3 ATP10D ATP8B2 AXIN2 AXL AZGP1 BAG2 BASP1 BATF BATF2 BCAT1 BCL2A1 BEX4 BGN BIRC3 BLVRA BST2 BTK BTN3A1 BTN3A3 C11orf96 C16orf54 C1QA C1QB C1QC C1R C1S C1orf162 C1orf54 C3 C3AR1 C5AR1 CA2 CALCRL CALD1 CALHM2 CASP1 CAV1 CAV2 CCDC69 CCDC80 CCL11 CCL13 CCL18 CCL19 CCL2 CCL21 CCL22 CCL4 CCL5 CCL8 CCR1 CCR2 CCR5 CCR7 CD109 CD14 CD163 CD180 CD2 CD200 CD209 CD247 CD27 CD274 CD300A CD300LF CD36 CD37 CD38 CD3D CD3E CD3G CD4 CD40 CD48 CD52 CD53 CD69 CD7 CD72 CD74 CD79A CD83 CD84 CD86 CD8A CD93 CD96 CDH11 CDHR1 CDKN2B CDX2 CEL CFD CFH CFL2 CHI3L1 CHRDL1 CHRDL2 CHST11 CHST15 CHST2 CIITA CILP CKB CLC CLEC10A CLEC2B CLEC4E CLEC5A CLEC7A CLIC2 CLIC4 CLIP4 CLMP CMKLR1 CMPK2 CNN1 CNRIP1 COL10A1 COL11A1 COL12A1 COL14A1 COL15A1 COL1A1 COL1A2 COL3A1 COL5A1 COL5A2 COL6A1 COL6A2 COL6A3 COL8A1 COL9A3 COLEC12 COMP CORO1A CPA3 CPVL CR2 CRISPLD2 CRTAM CSF1R CSF2RB CSF3R CST7 CTHRC1 CTLA4 CTSB CTSE CTSG CTSK CTSL CTSO CTSW CXCL10 CXCL11 CXCL12 CXCL13 CXCL14 CXCL5 CXCL6 CXCL8 CXCL9 CXCR4 CXCR6 CYBB CYBRD1 CYP1B1 CYP2B6 CYP2W1 CYP4F2 CYTH4 CYTIP CYYR1 DACH1 DAPK1 DAPP1 DCN DDR2 DDX60 DEFA6 DNAAF9 DNAJB4 DOCK10 DOCK2 DOCK8 DOK2 DOK3 DPEP1 DPT DPYD DPYSL3 DRAM1 DUSP1 DUSP4 DUSP5 EFEMP1 EGFL6 EGR2 EGR3 EMILIN1 EMP3 ENPP2 ENPP3 ENTPD1 EOMES EPB41L3 EPSTI1 EPYC ERP27 ETS1 EVI2A EVI2B EVL F13A1 FABP1 FABP4 FABP6 FAM20A FAM3D FAP FAS FBLN1 FBLN2 FBLN5 FBN1 FCER1G FCGR2A FCGR2B FCGR2C FCGR3B FCN1 FDCSP FERMT2 FERMT3 FGF7 FGFR4 FGL2 FGR FHL1 FIBIN FLI1 FLNA FN1 FNDC1 FOLR2 FOS FOSB FPR1 FPR2 FPR3 FRMD6 FSCN1 FSTL1 FYN G0S2 GAS1 GAS7 GBP1 GBP2 GBP4 GBP5 GEM GFPT2 GGT5 GIMAP4 GIMAP6 GIMAP7 GIMAP8 GJA1 GJB1 GLIPR1 GLIPR2 GLT8D2 GMFG GNB4 GNG11 GNG2 GNG4 GNLY GPC6 GPNMB GPR143 GPR15LG GPR171 GPR183 GPR34 GPR65 GPR68 GPR84 GPX2 GPX3 GPX8 GREM1 GRM8 GSDME GUCY2C GYPC GZMA GZMB GZMH GZMK HAPLN3 HAVCR2 HCAR3 HCK HCLS1 HCST HEG1 HHEX HIF1A HK3 HLA-DMA HLA-DMB HLA-DOA HLA-DPA1 HLA-DPB1 HLA-DQA1 HLA-DQB1 HLA-DQB2 HLA-DRA HLA-F HMGCS2 HMOX1 HOPX HOXB2 HOXB9 HOXC6 HPSE HSD11B1 HSD11B2 HSPB8 HTRA1 ICAM1 ICOS ID1 IDO1 IFI16 IFI44 IFI44L IFI6 IFIT1 IFIT2 IFIT3 IFIT5 IFNG IGFBP5 IGFBP6 IGLL5 IGSF6 IHH IKBIP IKZF1 IKZF3 IL10RA IL12RB1 IL15 IL18BP IL1B IL1R1 IL1RN IL21R IL2RA IL2RB IL4I1 IL6 IL7R INHBA IRF1 IRF4 ISG15 ISG20 ISLR ISX ITGA4 ITGA5 ITGAL ITGAM ITGAX ITGB2 ITK ITM2A JAK2 JAM2 JAZF1 KAT2B KCNE4 KCTD12 KLHL5 KLHL6 KLRB1 KRT23 LAG3 LAIR1 LAMP3 LAP3 LAPTM5 LAX1 LAYN LCK LCP1 LCP2 LEFTY1 LGALS1 LILRA6 LILRB1 LILRB2 LILRB3 LILRB4 LIPA LMOD1 LOX LOXL1 LRRC25 LSP1 LST1 LTB LTBP2 LUM LY86 LY96 LYVE1 LYZ MAF MAFB MAGEH1 MAP4K1 MAP7D2 MARCO MDFIC MEDAG MEIS2 MEP1A MFAP4 MFAP5 MGP MICB MILR1 MITF MMP1 MMP12 MMP19 MMP2 MMP3 MMP9 MMRN1 MNDA MOXD1 MPEG1 MRAS MRC1 MRGPRF MS4A1 MS4A4A MS4A6A MS4A7 MSN MSR1 MSRB3 MT1E MT1H MT1M MT2A MUC12 MX1 MXRA5 MYO1F MYO1G MYO5A MZB1 NCF1 NCF2 NCF4 NCKAP1L NCOR2 NDN NEXN NID2 NKD1 NKG7 NLRC3 NLRC5 NNMT NOTUM NOX1 NR1I2 NR3C1 NR4A2 NR4A3 NRP1 NXN OAS2 OGN OLFML1 OLFML2B OLR1 OSCAR OSM OSMR P2RX7 P2RY10 P2RY13 P2RY14 PALLD PARP9 PCOLCE PDCD1LG2 PDE4B PDGFC PDGFRL PDLIM3 PDPN PECAM1 PIK3AP1 PIK3CD PIK3CG PIK3R5 PILRA PKD2 PLA1A PLA2G12B PLA2G2A PLA2G2D PLA2G4A PLA2G7 PLAC8 PLAU PLAUR PLCB4 PLCL2 PLEK PLEKHO1 PLEKHO2 PLK2 PLN PLXDC2 PLXNC1 PMP22 PNMA1 POSTN PPP1R14D PPP1R16B PPP1R18 PRAC1 PRAP1 PRDM1 PRELP PREX1 PRF1 PRKAR2B PRKCB PRR16 PRRX1 PSMB9 PTAFR PTGIS PTGS2 PTPN7 PTPRC PXDN QKI QPRT RAB31 RAB8B RAC2 RAMP1 RARRES1 RARRES2 RASGRP1 RASSF2 RASSF5 RBP2 RCSD1 REG1A REG4 RGS1 RGS16 RGS18 RGS19 RGS2 RHOH RIGI RNASE6 RNF43 RSAD2 RSPO3 RTN1 RTP4 S100A12 S100A8 S100A9 S100B S1PR1 SAMD9 SAMD9L SAMHD1 SAMSN1 SASH3 SCG2 SDC2 SDS SECTM1 SELE SELL SELP SELPLG SERPINB2 SERPINB9 SERPINE1 SERPINF1 SERPING1 SFMBT2 SFRP2 SFRP4 SGK1 SH2B3 SH2D1A SIGLEC1 SIGLEC10 SIRPA SIRPG SLA SLAMF6 SLAMF7 SLAMF8 SLC15A3 SLC1A3 SLC2A3 SLC2A5 SLC35D3 SLC37A2 SLC39A5 SLC43A3 SLC7A7 SLFN11 SLFN5 SLIT2 SNAI2 SNX10 SOCS3 SOD2 SP110 SPARC SPARCL1 SPHK1 SPI1 SPINK1 SPOCK1 SPOCK2 SPON1 SPP1 SRGN SRPX ST8SIA4 STAB1 STAT1 STAT4 STC1 STK17B STOM STX11 SUCNR1 SULF1 SYNC SYT11 SYT7 TAGAP TAGLN TAP1 TBC1D10C TCEAL7 TDO2 TFCP2L1 TFEC TGFB1 TGFB3 THBD THBS1 THBS2 THEMIS THEMIS2 TIGIT TIMP2 TIMP3 TIPE2 TLR1 TLR2 TLR8 TM6SF1 TMEM119 TMEM140 TMEM45A TMEM47 TNC TNFAIP2 TNFAIP3 TNFAIP6 TNFAIP8 TNFRSF17 TNFRSF9 TNFSF13B TNFSF4 TNNC2 TNS1 TPSAB1 TPSB2 TPST1 TRAF3IP3 TRAT1 TREM1 TREM2 TRIB2 TRIM22 TRPV2 TSPAN4 TSPYL5 TUBA1A TUBB6 TWIST1 TWSG1 TYMP TYROBP UBE2E2 UBE2L6 USP18 VAMP5 VAV1 VAV3 VCAM1 VCAN VEGFC VGLL3 VIM VNN1 VNN2 VSIG4 WAS WIPF1 WNK4 WWTR1 XAF1 ZAP70 ZBED2 ZEB2 ZFPM2 ZNF331

Column: Table1.xlsx-Table_S4-Supplementary_Table_S4_Prognosis-related_TRMRGs_selected_by_univariate_Cox_regression_analysis
Caption: Click here for additional data file
Genes (226): ADAM12 ADAMTS1 ADAP2 AEBP1 AKAP12 ANGPTL2 ANXA1 AOC3 APOE APOL6 ARL4C ASCL2 ASPN ATF3 ATP8B2 AXL BAG2 BCAT1 C11orf96 C5AR1 CALD1 CALHM2 CASP1 CAV1 CAV2 CCDC80 CCL2 CCL22 CCL8 CCR7 CD109 CD163 CD209 CD36 CD3D CD3G CD93 CDKN2B CDX2 CFL2 CHST11 CHST15 CILP CKB CLIC4 CLIP4 CLMP CNN1 COL3A1 COL5A1 COL5A2 COL6A1 COL6A2 COL8A1 COLEC12 COMP CRISPLD2 CSF3R CTLA4 CTSB CTSL CXCL10 CXCL11 CXCL13 CXCL9 CYBRD1 CYP1B1 CYTH4 CYYR1 DAPK1 DDR2 DNAAF9 DNAJB4 DOK3 DPT DPYD DUSP1 DUSP5 EGR2 EGR3 EMILIN1 ENPP2 ETS1 EVL F13A1 FABP4 FBN1 FCGR2B FCGR2C FCN1 FERMT2 FGF7 FGFR4 FHL1 FIBIN FLNA FOLR2 FRMD6 FSCN1 G0S2 GAS1 GEM GFPT2 GGT5 GJA1 GPX2 GPX3 GPX8 GUCY2C GYPC GZMB HEG1 HOPX HOXB2 HOXC6 HSD11B2 HSPB8 HTRA1 ICOS IGFBP6 IL12RB1 IL1R1 ITGA5 JAM2 JAZF1 KCNE4 LAMP3 LAP3 LAYN LMOD1 LYVE1 MARCO MEIS2 MGP MILR1 MMP12 MMP19 MMP3 MRAS MRC1 MS4A4A MS4A7 MSN MSR1 MSRB3 MT1H MT2A NOX1 NR3C1 NRP1 NXN OLFML2B OLR1 OSMR PDLIM3 PKD2 PLA2G12B PLCB4 PLEKHO2 PLK2 PLN PMP22 PNMA1 POSTN PPP1R18 PRELP PSMB9 PTGIS PXDN QKI RAMP1 RBP2 RGS16 RGS2 RNF43 RTP4 S100A12 S100A8 SCG2 SELE SELPLG SERPINE1 SFRP2 SIGLEC1 SIRPG SLC2A3 SLIT2 SOCS3 SPARC SPARCL1 SPHK1 SPINK1 SPOCK1 SPON1 SPP1 SRPX STAB1 STC1 STOM SYT11 TAGLN TCEAL7 TGFB3 THBS1 TIMP2 TMEM140 TMEM45A TNFAIP2 TNFAIP6 TNFRSF9 TNS1 TREM2 TRIB2 TUBB6 UBE2E2 UBE2L6 VAV3 VEGFC VGLL3 VIM VSIG4 WAS WWTR1 ZBED2 ZEB2 ZFPM2
